Gene lists read by software from the paper's tables and supplementary files (Rummagene). Names were converted to human gene symbols, whatever the organism studied; row order is not kept.

Genes (847): NDUFA5, NME2, PTPN1, TMBIM6, BSX, TNNI3, CCL3, ADK, PRKAG3, RBKS, DUSP7, GPAA1, KCNC1, GOT2, TDRD7, INO80E, CARD11, TEX14, TRIB2, PREX1, DES, MAOB, CD34, CPLX1, MTMR2, KISS1R, ACOT1, TOR1A, SERPINF2, KCTD10, KPNB1, RAMP3, PNP, ELL, NEK1, SFXN4, KCNJ10, GAL3ST2, TNFRSF4, SLC1A3, DOC2A, CHSY3, TSC2, PCSK2, DEFB134, TRPM8, SLIT1, ITSN2, SNU13, DRD4, IFNA10, ADRB1, SSNA1, TP53BP2, FANCF, MAP3K5, SLC23A2, COL10A1, PHETA2, DLG4, C6, ADD2, RNF8, FARP2, POMT1, PDCD5, NPRL3, GPR26, NCOA1, ISLR, KRT18, TECTB, SRL, LAS1L, BIRC2, ELOVL5, EREG, PDGFA, GPR137B, PRKAR2B, PSMC1, MYC, PTGER3, RABGEF1, EGFR, SOCS3, DAXX, BCR, SLC27A1, NFKBIL1, MED20, TSPO, NCAM1, DDX55, PKD1L1, PICK1, ADRB2, STAM, MMP8, ADCY8, CNIH3, BLOC1S1, VAV1, IFT57, SFTPC, TERF1, NTN3, GJC3, ADORA1, UBD, LARGE1, RB1, CLCN2, TNNI3K, FOXK1, MGRN1, MYOD1, JAKMIP2, LAX1, NTNG1, MCM6, FIS1, DNAH12, MT3, VPS13C, NLE1, AGMAT, HBEGF, PRKN, CCR7, LRP4, SPTBN2, TP53BP1, F9, FKBP1B, ARL2, SYDE1, NUP88, SOCS5, SLC34A3, PNPLA6, HMGCS2, TLR6, OVOL2, KLF5, HDAC3, CDC20, UBR4, CDC25A, CD84, MAGEA3, SMO, PADI6, SLC10A1, SCP2, BCAS2, SLC13A1, IFNA2, SYT1, CCNK, BRS3, TP73, LHX9, H4C16, CACNB3, MSX2, GGA3, KCNU1, TMEM14C, RANBP3, TRIM16, AP1B1, OR9K2, TMPRSS4, SMARCAL1, ABCG1, MSX1, ESD, NUP50, TMF1, POP1, SORBS1, IGFBP1, PCLO, C10orf90, PSMB9, FMN1, GCNT1, IL6, KIF18A, THBD, NKX2-5, TRAPPC6B, KIT, SLIT2, GOLT1A, SLC25A20, MDP1, EIF1, SOD1, COL2A1, ILK, FOXM1, ESR1, SOX18, TRPC6, CARTPT, UBA52, RAD9A, PTCD3, OS9, OR2M3, PDGFD, ETS2, WDR82, IFNA5, PIGF, TNFRSF1B, HK2, ROS1, IDE, DLL1, DPYSL2, PTGS2, SLC18A2, ANAPC7, IRF1, RARG, HTT, KCNJ2, EPB41L4A, HOXA2, SAXO6, BRAF, ANXA3, SLAMF6, MAPK7, CHST14, SLC5A6, SCNN1A, NCAPD2, B4GALT1, ARPC1A, UVRAG, MACROH2A2, AKT2, SLC6A1, GCC1, NTRK1, STYX, VAMP3, CACNA1D, LGI3, KRIT1, PMPCA, MAEL, ATP2B4, TAX1BP3, TMEM79, OSBPL5, ROBO3, PRKACA, MTOR, KCNC2, GAMT, BAX, STXBP3, HSD17B10, AKR1B1, PKN2, ARHGAP4, CTSW, NOTO, SIRT1, EDEM2, SYF2, TIMP1, ACHE, COL6A3, INS, NOS3, FKBP4, GSTT2, SLC8A3, UBE3C, H4C8, SYNC, CAV1, PRELP, DYNLT1, TICAM2, MXI1, DUSP12, HEXB, PACSIN1, ARRB2, ZNF335, COPS4, GSDMA, TRAM2, LIPA, ALX3, KIF2A, NME1, EOMES, SNAP25, SLC30A8, ICOSLG, ZCCHC9, MTPN, MZT2A, TNP1, LGALS1, SORL1, SERPINA1, GNB1, MAP2K6, NSMCE2, SEMA4A, SATB2, PODXL2, RABL2A, PPP4R3A, FBXW7, SLC35C1, SLC25A14, HIF1A, RAD23A, IGF1, KASH5, PPP1CA, HTR2B, NAP1L5, ATG4B, NFKBIE, NEK5, PDS5B, VANGL2, CLEC4E, CXCL10, NMBR, HLA-DQA2, MOV10L1, FTMT, P2RY1, MGAT1, ACVR1B, EIF2AK2, RUVBL2, TSHB, AKAP1, DVL2, BAIAP2, MUC16, RABEPK, PKDCC, CDK13, NLRP12, SRC, PDC, ATP9B, ACTB, RNF180, PEX7, RASA1, MAP3K11, RET, ARL8A, DAB2, PKM, PLBD1, PSKH1, POSTN, KRTAP5-11, LRTM2, PKLR, SREBF1, FGB, AHCTF1, TMOD1, ECE2, RAB3A, NOL3, CCL2, RPL26L1, TMEM102, SLC6A3, SPHK1, STX6, ERCC6, CNR1, HIPK2, CKMT1B, MAP3K6, HEXA, MAP3K13, SLC34A1, TRAF3, B3GALNT1, BRINP2, CALM3, NCK2, INO80D, DBF4B, PLK3, CTNNB1, PPP1R2B, NOTCH1, P2RX2, NYAP2, KAT6A, NUP98, NUP160, CARM1, PAX8, STARD5, CYP11B1, TBX4, INPPL1, SYT2, ST6GAL1, LDHC, IL33, B2M, RAB11FIP3, CLN3, TNFSF15, SHC2, EPHA4, SLC38A2, RARS2, TSEN54, KCNK16, SGCG, TRPM2, KDM5D, TRIM15, FZD10, KIF26A, SPAG1, RSPH9, B4GALNT2, NPFFR2, CCAR2, MAD2L1, SARM1, OR4F5, PSMC6, MICALL1, H3C11, SUCLA2, CLTC, EP300, ATP8A2, SNAP29, IGHMBP2, KCNK9, NR1H4, PSAP, CAPN1, SOX8, ST8SIA2, RBAK, SENP2, CACNA1B, GCHFR, GALNTL5, PRKDC, NR2E3, PPAT, KDM2B, IL15RA, FCN1, SRF, PLA2G1B, POU4F3, ASAP1, KHDRBS1, PAPSS1, NTRK3, PLK2, TEK, RPS12, KMT5B, TMED2, AR, PSRC1, PKHD1, FAM110C, TNFRSF19, RPS27A, RPL36A, PSMC5, MACROH2A1, SLC2A8, SCAMP1, FBXW8, TRIAP1, SLC5A1, BOC, GRHPR, LNX2, CFTR, UNC93B1, KRT36, TBC1D30, BRCA1, MNT, NLRP1, DPP6, HMGCS1, GATM, HOMER2, IBTK, UBC, SLIT3, DISC1, SETD1B, JAK3, TRPM7, BBS7, PPP2R5C, DIS3L2, ANKFY1, PIGO, PRICKLE1, KATNB1, FBLN7, MYB, DPYSL3, CAMK2N1, RPL37, DRD2, ESM1, P2RY11, SOX6, STXBP5, PYDC1, FHOD3, GAL, EPHB1, GREM1, LCP1, SOCS1, DMD, PPARD, EDNRA, ADA, FOXE3, GAPDHS, RELN, NMT1, CFAP184, SFRP2, CANT1, TNFSF12, ST14, PPM1A, CBARP, SLC6A12, LRP2, RPL31, PELI1, HNRNPU, VCAM1, CD79A, CLP1, PES1, KDR, IFT74, BCHE, NCOR2, PSMC3, AMBRA1, ITGA3, ZDHHC19, INHA, GATA6, CHD7, ALDH3A1, CTNNA3, EIF5B, PNO1, BLVRB, MBOAT7, OR4S2, ATP6V1C1, ACBD3, PLEK, CHRNA10, ZNF423, CYP3A4, ANPEP, PPP1R15B, EXOC7, RC3H1, FGA, HSPA5, PIP5K1C, IL1B, MAP3K4, ARF1, TRAF6, PLK4, RNF40, ATAD5, GABBR2, SNX9, OCSTAMP, PAPLN, BBS12, COL6A1, PDCD1LG2, KTI12, NCKAP1L, PRCD, PAFAH1B1, PRRT3, DCN, CEP72, GDPD5, OR8G5, ACP5, MALT1, RBM18, NETO2, MED6, KIF25, PDCD6, PCBP2, TNF, HTR7, MRPL44, SOX11, LPAR2, MSH4, SYNJ1, PTPN23, CLDN16, GPHRA, FIGLA, WLS, TLE2, CDC6, ADAMTSL4, MOS, PAK2, POLD4, DPYD, RAB5A, MAN1B1, TTL, SPO11, CALR3, NDRG4, PRAMEF20, KCNC4, CYFIP2, CSNK2A2, MUL1, MTSS1, MRPL21, BASP1, APOC2, ICA1, TFPT, BPIFA2, FOXO1, SCAI, DMAP1, OR6B2, HOXB1, LAMP3, WASL, BANP, KLHL41, TKFC, NCF4, RPP30, PTK2B, PLA2G3, FOXG1, MGST1, SEMA4B, RAD9B, DYNC1LI1, ALDOB, ZFAND2A, TXK, MAN2A2, PSEN1, WASF2, PAQR3, BMP3, KCNK12, PDLIM3, SLC4A10, IGSF5, GALR3, AGTR1, CACNG4, USP25, MAP1B, PTPRM, HSPH1, PRDX1, IDO1, SDHAF2, PLCG2, CDC5L, VAPA, CHST1, RPS16, NPY5R, UTS2R, NETO1, ADAMTS20, ATF5, GNAT1, CASP8AP2, THOC3, AHCYL1, KIF5C, TGFB3, ALCAM, CPNE7, EPB41, CD300A, NFATC4, TH, CP, TAOK1, PADI2, AGER, TSPAN2, MRPS31, CSNK1A1, RAPGEF6, ACVR2B, CTHRC1, BCL2, KEAP1, RIPK2, PPP3CB, AKT1, HGF, OR9G9, ACER2, CLDN4, PIK3R6, VNN1, RUNX1, ACVR1C, UGT1A6, TSSK4, GADD45G, LPA, NTN4, RPE65, ADCYAP1R1, NOS1, OR10A3, RUNDC3A, SGPL1, ABT1, ETS1, KLRC4-KLRK1, RHOA, SLC15A1, IFI16, PRKCD, EPC2, TBP, HAUS1, RDH13, NEURL1, RAB13, MICB, AIM2, MTR, ANXA13, CYP4F12, DGKZ, ERAS, PDE6G, CENPL, SASH1, STN1, MGMT, SPCS2, PLEKHG4B, LRRTM2, DCLRE1C, AGTR2, SMC3, HMOX1, ANGPTL3, GLI2, RPS3A, FMR1, OAZ3, AAAS, KCND3, GABRA2, SNRPD1, HRH1, JSRP1, CRKL, RAB9A, MAP4K5, PEX13, IFT140, DENND1B, SERPINA3, EGLN1, PIK3CB, DNAJB8, CTNND2, BRK1, NOTCH4, ANKH, ZNF280C, IFT22, SNX3, CNP, UCP1, CFAP20, ASGR2, RPL23A, CD80, TTLL12, TOE1, RPL22, PUM1, DMRTC1B, XIAP, RHOC, SPIRE2, STK4, CHRNA6, OSBPL6, CD28, ADAMTS1, GABRP, SMC2, FZD5, TPCN2
Column: pone.0200003.s006.txt--Unnamed_182

Genes (843): PRSS21, MTMR3, DDOST, ADRB1, MAP2K3, MID2, TFRC, TMED3, PLN, EPHA8, RFX5, KNG1, SRSF9, PLEC, F2RL2, AURKB, WT1, OBSL1, PRAMEF5, KCND1, SET, PAK1, IMPDH1, BAX, AKAP11, ZNF830, GATA1, BMP3, USF1, PAFAH1B3, ABCC2, RNF168, GADD45B, ITGA2, ADAMTS1, GSK3B, FOS, BOLL, ATXN3, RPS27A, MAP10, CTSC, TNS1, HMGCL, SYT8, FLVCR1, FBLN1, XPC, IFNG, HAUS7, H3C15, IL6, ARRB1, ARHGEF2, TFIP11, ARL6, PLK2, BDKRB2, CSNK2A2, CREB1, DDHD1, ELP2, MUC20, MYOG, ARHGAP4, ABCG4, OR4C6, BBS4, OR1E1, MTDH, KLRC2, CADPS2, PLK5, PLCB1, EBAG9, CLMN, JAK2, SPTBN2, KIT, KANSL1, FIGNL1, OPN4, HDAC9, LPIN1, IL15RA, COPB2, RACGAP1, CTCF, KRT32, POSTN, CEMIP, NFE2L1, GRIK2, COMP, PTPN5, CCS, TIRAP, CDC27, TP53BP2, OXTR, AMPD2, SYTL4, PTPRC, SLC6A11, MVB12B, ZMPSTE24, SLC25A35, CHRM5, HAP1, CCL18, TXNL4B, NDUFS7, MGAT2, RECQL, UCHL5, PTPRZ1, HGS, PTTG2, NFE2L2, PFKM, SPIN1, JUN, HVCN1, POLR1E, SLC35C1, PTGFR, CLPX, ABHD5, CHRNA7, ADAM8, DNAJA3, FOLR2, PIM1, POLR3K, SLC9A5, FGFBP1, CROT, CHM, ATP1A3, ARAF, AKR1C3, RPL30, TBX1, GGCX, SGK3, PIK3R6, ILK, PRKAB1, EIF2S3, ITGAV, USP26, TSEN54, STAT5B, GCH1, MAPK15, SMC1B, NLRP12, PARN, DOHH, LPAR3, STX2, NOL8, CD58, DMRT1, OR10J4, NDUFA8, UBE2V1, IRAK1, SLC30A9, IL12B, FASLG, RPL6, DDX20, SNAP23, DLD, RBL2, RAB11B, RGS8, OR1A2, SLC33A2, FRS3, SLITRK2, SDS, CHGA, PRMT6, NRAP, FSHR, HAAO, AGER, AIF1, ATP1B3, BGN, PPP1CB, OLFM4, SLIT2, MAP4K3, S1PR1, MYL6, ITPK1, TESC, ALK, TFDP1, MFAP2, ATP6V1B1, CYP2A13, PRKD1, BABAM2, KCNMB1, SPATA6, ANAPC15, KYNU, IAPP, PFN1, SEMA4G, PSD3, DDB1, STXBP4, UGT2B17, TBX5, CPA5, IKBKB, KIRREL1, PYGM, TBC1D30, GALR3, ST6GAL2, ITGB1, CACUL1, AIFM2, NUCKS1, MYLK, LOXL1, NFKB2, IGFBP5, RAC1, ISL1, GEN1, TERF1, BMP2, ANG, BMP5, PPP2R5D, OR10R2, TRPC5, TLE5, C4BPA, ATP5PD, CX3CR1, LRRTM1, ANKRD28, EP300, HSP90AA1, EEF1AKMT2, KRT1, CEP170, DLL4, OR52K1, SYT7, ADD1, BAIAP2, CIITA, TSPOAP1, PDE6B, SAG, F3, WNT7A, BCL10, PSMB5, ATP6V0A4, SLC22A5, DMD, LMTK2, GPC3, F2R, FOXP3, CFAP263, SNRNP40, MSX2, TGFB1, MBD4, DPYSL3, PRDM12, PTPN1, KIF5A, TRAF6, SLC8A3, GRHL2, PAK2, CHMP2A, RPS13, CEP68, CHD1L, PFKP, TRAT1, NDUFC2, GTF2A1, HMGN3, TNK2, CYB5R1, LGALS3, FURIN, CRH, APLP2, RGN, STING1, PRNP, KRT84, ACTR3B, GATA2, DSG2, STAT6, UGT8, NEK3, MCM3AP, MRPL11, ESPL1, TP63, HRH4, CBLB, PICALM, USH1G, SPEF2, MSX1, PTPRK, PIM2, RPLP0, SRGAP3, FGFRL1, CYFIP2, ID3, NTRK3, ATP10A, HSPB6, PKLR, SNX19, TSPAN1, SYN3, OR8G1, UNC13D, ATP1B1, DRD3, SFN, COL18A1, ACSM6, RPL27A, TSPAN2, FEN1, RPS6KA1, TST, NFKB1, MEIS2, CTNNB1, HUWE1, CSF1R, SLC12A9, KIF19, SCARB1, NLRP3, POLR2L, SLC16A1, GATA6, BTRC, XBP1, COL24A1, PSMD5, TAF5, STARD3, SYT1, PSMA1, STAT3, USP17L2, NFATC3, ARHGEF4, FER, CPNE6, SIRT1, CALM1, NME1, CALCOCO1, NSA2, ZDHHC22, RAB1B, RNF115, MYO1E, NKX2-2, HYAL4, CDKN1C, KCNJ8, CSNK2B, ALDOA, ACTG1, VCL, FHL1, HMOX1, AFMID, ADPGK, METTL15, MAOB, AXIN1, NRIP1, SMARCA4, NFATC2, DNASE1L3, SPIN2A, CCT4, IRX5, CDH3, AIRE, SRGN, CDKL2, PAX1, APTX, CFTR, RAB1A, CHRNA3, SEC24B, GDF6, SEPHS2, ALX4, BRAF, FCGR1A, TBX20, FGF4, PDCD7, PRKAR2B, SFXN4, GLE1, CYFIP1, CCL2, OLFM2, CFP, HBA1, CHEK1, ZW10, CBFB, SLC12A4, NGF, DEFB134, CERS2, HASPIN, EIF3L, VENTX, DAB2, RAB21, PSMD1, FAS, TRAF4, NCF2, DAGLA, GJA3, CROCC, MFRP, CASP14, GRK2, ADGRL1, B3GALT4, SORL1, KXD1, HCK, CD8A, HMGA2, FYN, DNAJC13, TCHP, DGUOK, SEC31A, MAP3K6, DYNLL1, IRF2, CP, PKP4, SLC44A2, CHRNA2, SYNGAP1, ATF3, TUFM, CPNE9, SSTR3, SPPL2B, KRAS, MYF6, COX19, SLC4A2, SPPL3, ATP1A1, PLCG1, ZBTB1, CHRFAM7A, SGMS2, PYDC2, NUP98, SLC23A2, CACNG2, GOLGA2, H1-3, GLI2, PYCR1, IGFBP4, GRSF1, BCL11B, MRTO4, CCL24, ERO1A, CDT1, UBE2N, PPBP, HSD17B12, KLHL15, CYTH2, MCC, LIAS, EMC6, IDH1, RAB11FIP4, OXA1L, ITGA3, PDCD5, NEDD4L, SCN8A, ADCY2, KCNC4, TLR6, TRAF2, PSMB10, TIMP2, NAP1L2, HSPH1, TP73, TAF7L, PRKCE, BAIAP2L2, HBEGF, BCS1L, B3GAT1, COL7A1, ACACB, ERCC3, TAT, MADCAM1, HEBP1, VPS18, OXCT1, ANXA4, LUM, CRIP1, GPRC5B, GPR15LG, SMURF1, FKBP1A, DDIT3, GPRIN1, USP15, MAP2K2, EREG, TBC1D20, TYRO3, KIAA1549L, KAT6A, POLR2J, IFNA1, SEH1L, GMIP, CCBE1, CAT, PLA2G10, GPER1, OR12D3, REEP1, CENPA, RHOBTB3, H4C1, KLF5, NEUROD1, HDAC1, RGS18, AKR1A1, SOS1, RBKS, TTN, TBCD, JAGN1, DPYSL2, NLGN1, PLXND1, LSM14A, RRN3, NUAK2, A2M, CD4, LRP3, MGMT, NRARP, ERBB4, POR, GNB2, WASL, FBXL5, CACNA1E, ROBO3, CDK5R2, TAAR9, ATP6V0E2, EPHA4, ERBB3, PPA2, KNSTRN, CREB3, NR1H4, ZNF649, RHEB, RAPGEF3, CACNB3, RET, ALOX15, RNF166, CAPG, PDGFA, ANP32B, NUP62, TTPA, ADA, FGF21, UMOD, ICAM1, CARM1, RNF5, SP100, RBL1, H4C2, IL12A, NBEAL1, HPGD, FERMT2, SAE1, TRIL, SYK, BLK, ZP3, PRPF40A, ZC3H15, CATSPER2, HOXA7, XPA, RNF31, SUPT6H, ARPC4, RANGAP1, SLC27A1, H2BC17, TNFRSF1B, CCNB1, RACK1, TRPC6, UNK, RHOA, FLT1, SIN3A, PSMC1, ABO, LRP10, SLC4A5, GATA3, VDAC3, TNPO1, MEGF8, SOX8, CD1A, UBQLN1, TLR3, PPM1B, PABPC1, SNF8, SEMA4D, MRPL4, NEFH, AMPH, KCNE4, SSR1, ASS1, CEBPB, APC, METTL17, NOS1, BAK1, AGAP5, PLA2G6, TMEM129, THEM5, NOD1, PRICKLE1, CCL4, LYN, WNT1, GGT1, CRTAM, TRIM28, LRRC15, GFRA3, ADIPOQ, KAT2B, H2BC13, GRK4, MAN2A2, ARNT, RBPJ, ITPR3, ATP6V1E2, EPHA2, ARFGEF2, PRKG2, KRTAP5-8, ONECUT2, ALX1, LRP6, ATP5PB, SPRY4, SYNJ2, IFNA5, PGAP3, HTR2A, PSMB6, GJA5, POC1B, RAB8A, CYP7B1, TAB2, AKT2, PKN1, KMT2C, FRMPD4, NME5, CLTRN, SFPQ, MED13, POLR2D, CTDSPL, PDE2A, HTT, GAS6, NOTCH4, PODXL, MED12, MSH2, BMPR1A, RPL37A, GMNN, RPS17, LGALS1, PRKDC, NTRK1, CYP11B1, SMAD4, MYOCD, ZMAT5, PRL, TACR1, KCNA3, MAPK3, GNL2, STK38L, ADAMTS14, H3C1, PID1, TNFRSF1A, OR11L1, PDZD11, CCL27, TAP1, RPS24, GJA8, NEFL, DYDC1, NDN, LEF1, EPPIN, PLCB4, OPRM1, RBM8A, GCHFR, FOXC1, SLC20A1, SOX4, F2RL1, ROBO1, HMGCR, CHRNA9, DMRTB1, STC1, GLMN, RANBP1, NHERF4, PAK3, TRAPPC2L, LAMP3, RPS8, COL1A1, SLC37A2, EAPP, IL18, CYP2D6, PSMA3, IL9, GABBR1, DPEP1, ALDH5A1, SLC25A36, FGFR2, ECI1, SLC11A1, KDM5A, CACTIN, EXTL2, RAD23B, SNAP91, SNX13, WNK3, IL1B, CCNT1, PRKX, ADAP2, RYK, ADCYAP1, CDK5RAP2, NPC1L1, CPT2, TRPM4, NAGPA, CRACR2B, PIGL, SYT9, PCDHGA2, VPS53, HOXA6, LHX3, CDH4, SLC5A9, ATP2B1, MAP6, AKAP12, CDK5R1, SFTPD, FLRT1, EPB41
Column: pone.0200003.s006.txt--Unnamed_183

Genes (841): ABL1, MFGE8, IGF1, NOS3, PKD1, JADE1, NCK1, RNF222, PDZD11, FGA, DOC2B, RANBP1, USP3, TNKS, JPH3, MGAT3, OPRK1, BMP6, WNK3, KCNH2, LMF1, SAMD4A, CHRM2, S1PR1, PTPRK, DMTN, NF2, TAGAP, SLC20A2, SHISA7, SCNN1B, BIRC3, ADO, MESP1, H2AC16, IL1A, KCNH1, DAB2IP, FZD4, CASS4, HERPUD1, SDC2, PAK1, EXTL2, MYADM, BMP7, ATP1B3, ID4, FMO5, HOXB4, PIK3R3, IFNA7, KCNE1, CYP1A1, CUL7, CXCL9, RARG, NDRG2, PHF23, SLC29A2, GNA15, SEMA4B, NDUFV1, XCL1, GADD45A, KRT19, FAH, MUC1, PCDH8, STX12, SLC9A1, PAF1, PRKACB, NME2, COX6B1, AQP3, AKT1, SLC7A1, CCT8, PKD2, TNNI1, FCHO1, MMP14, RAC3, MMP13, PDIA6, DICER1, RNF168, IFRD1, RNF6, FSHR, RPS14, KANK1, AIRE, CNTF, BMP4, APOA4, HTN1, ADAM9, ENPP2, ERCC2, SCN1A, CHD6, PSEN1, WLS, H2AB2, IFIT1B, GATA2, YWHAH, KCNJ8, FIBIN, HSD3B1, BAG6, KIFC1, CHRD, U2AF2, WNT8B, CSF1, CRYL1, S100B, RPL38, PTPMT1, OR5D14, GAPDH, BLOC1S6, SHH, NAA60, CPEB1, PRLH, ASAP1, ADRA2A, SLC26A8, POLR3E, F10, WASL, RGS20, GP6, GAS2L1, SIPA1, ADRA2C, RPLP0, TAC1, SCP2, OR13D1, ATP6V0D2, PRKAR2B, NEK5, UGT1A5, PLA2G2D, CD3D, SNX31, DTWD2, TNFRSF14, ERRFI1, PSMB4, CDH1, AKR1C2, BBS1, CELSR1, U2AF1, CNIH3, KCNA2, VASP, UGGT1, MERTK, GRK4, BPGM, AKR1C3, IFNB1, DPY19L1, UBR2, PPIG, KRAS, SRC, MTERF4, FGF22, EPHB1, NUDT21, SERPINF1, RAN, DLL4, KCNC2, ARF4, SETD1A, FBL, HTR2A, NDC80, CDH4, HDAC9, MYH15, ERBB3, HOXD3, RNF216, IST1, PPFIA3, JAG1, OR52I1, UTP14C, PTPN22, ECE1, SELL, SYK, XBP1, FBXO22, PPM1F, RUVBL2, ONECUT2, GSTM2, C3AR1, PDE6A, FMO4, LGALS1, AEBP2, PRPF8, BGLAP, PLD1, TMIGD2, TSPY10, ICAM2, ZNF287, LAMC2, KIDINS220, MRPS23, NUP50, LCN12, HSP90B1, FGR, CTSV, PSMC6, VCAN, RIPK2, FNBP1L, POMGNT1, GTF2A1L, MYL4, F5, KLF2, IL17RA, PEX7, WDR6, ARFGEF2, NAA16, LIPE, SYT16, NRG3, ST8SIA5, HORMAD2, DDIT4, PTN, TMEM176A, XK, INHBE, PMAIP1, TRIP11, UXS1, TNR, GRM2, SNRPG, ZNF492, WNT1, SH3YL1, VEGFA, DACT3, NDFIP1, MMAA, ROPN1B, PRKCG, ARL6, TRIM39, CDK7, NECAB1, FASTKD3, DNMT1, ATP1A1, PPP1R1C, HNRNPK, H1-0, UBA1, NOC2L, RAE1, ABCB4, IL5, PUS1, NCKAP1L, NFKBIA, MTFMT, SBF1, POLN, KLRC1, ABCD3, NKX6-1, SPSB1, MTA1, SERPINA10, CAV1, HIF1A, SUPT7L, SYT11, RAD18, CHMP3, ZNF277, ADCY1, CDC14A, CXCR3, EXOSC3, MYDGF, TMEM38B, NLRP3, HTRA2, MAFB, ENC1, CYP3A4, TGFA, TFAP4, MCU, LMNTD2, MAJIN, KDM6A, FADS2, PACS1, EFNA5, ETFB, PRKCQ, PSMD11, SLC8A3, DEPDC1, HYLS1, PIK3R6, ZNF350, P2RX4, ESR2, H4C5, CNNM4, TUBGCP3, PTPRO, LAMA1, SLC25A23, RPL36, NUP93, SGMS1, NGF, CCL5, NDRG4, IFIT2, RPF2, DUSP4, FZD9, LGR4, CCK, CD38, WAS, PODXL, CXCR4, WNT7B, OPTN, BUB1, ETS2, PRKACA, XRCC2, TRH, TRAPPC6B, MAOB, AFMID, KIF1A, PTGER4, GFPT2, DUSP7, CDK9, PRLR, GART, TLX3, NDUFA13, APOE, STX7, GATA3, ATP5IF1, FOXL2, KIF27, HSD11B2, LEP, ASPNAT, MEF2A, MGMT, ATF4, MED16, CALM1, RAD23A, ATG9A, OPRD1, MAP3K2, ACVR1, SPINK1, PIGB, SOD2, COX8A, BAZ1B, CLDN6, CRIP2, GNAT2, CH25H, NUP98, GAMT, VPS45, KLHL41, IFNA17, ZC3H12A, DGKZ, LIPH, UBOX5, PPM1E, NLGN3, TCF15, RPS10, TSC1, RAB7A, LRPPRC, CDC5L, CREB3L1, MTMR14, SLC30A5, CCDC40, PPP2R5E, RNF207, LEF1, EPOR, MTMR2, ATG13, ING2, PRKAG2, CEL, SLC28A2, ARL2, CD40LG, CD34, GDF11, BRD2, LEMD3, AXIN2, CSRP3, DDIT3, STC2, CDK4, GBP5, DHRS9, GAL3ST3, MAP2, PIP5K1B, MAP3K9, TRMT6, FCER1G, NAAA, PROS1, CCR7, TUBAL3, SEMA6A, FBXL5, AHCYL2, CCL21, MAGED1, CRADD, EEA1, FFAR2, OR6Q1, CACNA2D2, RNF43, CPNE3, PRKCZ, CIDEA, BRCA2, NME3, CC2D1B, FLT3LG, ADIPOQ, GPX4, TGFB2, CREB1, STAB2, SYNGAP1, KRTAP10-10, AGRP, CDKL5, MAP7, TAT, OSTC, BUB3, HOXA7, RGS2, SMARCA2, METTL25B, UBE2V1, RPL36A, BCOR, FMO3, TNFSF11, NCAM1, SLAMF1, PCGF2, MVB12A, ABCG5, IDI1, TNFAIP3, FGF18, PSMD4, PDXP, ZFP3, PDGFRA, INO80E, TAAR9, KAT2A, PRTN3, RAB8B, NPR2, GIMAP2, RCSD1, KLHL12, SSTR3, KCTD17, CHRNB3, ARIH1, DLL1, CLCN6, ATIC, PRCC, MYH6, ELOVL5, WNT5A, TOP1MT, AQP10, HAS2, CHI3L1, NFATC1, ODF2, STUB1, EPN1, MXD1, ARHGEF4, EDNRB, RTN3, HERC2, VAMP3, GLRA2, CFTR, RCHY1, MRPS11, MCFD2, ASF1B, GALNT18, LRP8, SIRT1, ACTN2, PPP1R3D, PSMC5, ASAH1, PDE4D, EXOSC5, IL23A, HHEX, MYB, GRIN2D, SLC39A12, TXNDC2, CORO1A, CCM2, THOC6, IAPP, MTM1, HSP90AB1, SPAG9, SMO, RPL18A, TRIM40, APC2, ATP1A2, SELE, PIN1, KRT73, ATRX, TMEM163, HDAC2, GSK3A, EIF2B3, SRPK1, SPO11, SDC1, SEMA3A, HCN4, AP2B1, KIF3B, BEND2, ADAM23, CELF1, COL8A1, CCL23, NPY5R, GNB3, P4HB, CALR, NDC1, ZEB1, MAP3K5, DCAF4, MCUB, ACTR2, MYO9B, FZD5, WASF2, RIMS4, TEX15, AGBL2, KCNB1, FEZF2, UBA52, AAAS, SLC26A6, BAD, ALOX12, CD84, ZFPM1, DNAH17, CRIPTO, CAPN3, ATG4B, PIK3C2A, CD4, H2AC4, CARM1, MYO1E, PXN, OR51E2, CD3G, SGK2, RPL34, EPPIN, MMP10, CSGALNACT1, DSCAM, OS9, PLK1, PSME2, NEB, STOX1, KCTD10, CD28, RPS6KA2, SRPK2, CDC6, NTN3, CDK1, YWHAB, EDN1, SLC30A8, IL2, FGF9, BEST3, PLCB1, CDC16, KCNJ10, JAK2, SLC12A6, ZBTB16, RGS4, GRIA4, NIPBL, WASHC5, CPAMD8, DUSP10, TRA2B, MAP1LC3A, ECPAS, FBH1, RPS3, SLC16A12, SQSTM1, AGT, ETS1, ATP1A3, MAGEL2, OR5M9, MMP8, NLN, UBXN1, HOXA9, OMG, FOXO1, SEMA4D, LRRC7, RAB35, OPA1, KCNIP1, HECTD3, ACSL1, RAB5B, VDAC1, KCNS1, PPARG, SSB, TFRC, PDPK1, ECT2, POU4F1, LCE1E, ADRB2, ACSL4, SNX15, GNG8, EIF3B, ANGPT1, TP73, TRIM38, MS4A1, IRF3, NKX2-5, LPAR6, OR52N2, NRP1, ZFPM2, AMPH, ANO6, NPFF, LRP1, ULK4, WRAP73, SERPINE1, AVPR2, MCCC1, FOXO3, KBTBD7, SAV1, C3, ZBED6, ARPC3, CTSK, PIP5K1A, EHD1, MICB, TP53, NUTF2, IL17RC, SLC25A18, PPARD, TWF2, SEMA5B, MISP, TBX2, FAS, MPV17L2, CA7, CD3E, IL1B, COL3A1, SOX15, LRRC8E, AKR1B1, MED12, C5, PIK3R1, IL36RN, WT1, GNG11, NEK6, EGR2, DPH6, SP100, HPGDS, CPNE9, STK36, RNF169, BDKRB1, NUP85, CDC23, MRM2, TNIK, RGSL1, PTK2, UBE2E1, GNAQ, EPM2A, WWP2, SEMA3B, GPC1, DHFR, HCAR2, FNDC3A, CHRNA9, IL33, WNT2, KIFC3, PPP2R5C, PSMD2, FZD8, CEP135, SLC9A4, TRRAP, RETREG1, CNOT9, F2, FA2H, PRDM1, FOXD4L1, INHBA, P2RY1, MAP4K5, WNT3A, HMGCR, CATSPER3, PIK3C2B, HRAS, CHST3, KCNK16, HSD17B7, SLC3A1, PPARGC1A, FHIT, NR4A2, PTTG1, SOCS2, CDH2, HMX2, MAP2K6, PTPN21, NEFH, ECI2, CDK5R1, DRD2, POU1F1, SYN1, TENM1, CRY2, CXCL11, CD8B, SCN3A, CIMAP3, CYTH3, RXFP4, PGAM1, ARHGAP39, USF2, ACADS, TNFRSF12A, LGALS9, SPTBN1
Column: pone.0200003.s006.txt--Unnamed_184

Genes (851): HOOK1, KCNK1, UNC5A, PLEKHA1, BPIFA1, IQGAP1, PIAS3, MAD2L2, ACAP3, DUSP18, HHEX, B3GNT6, PITRM1, PDGFC, RAB21, GABBR1, PSEN1, FZD7, KLHL24, PHIP, CTLA4, WNT11, ATP5PB, NRG4, MED12L, DNAJA3, SLC9A6, MAP2K3, XPO5, GNG3, WNT6, DLX2, POGLUT2, SLC10A6, BAIAP2, FOXD3, SDHC, MAN1B1, DRD2, FADS2, RPL38, ERBB3, DEPDC5, IL23A, EIF4A1, IFT20, KIF13A, ABCB1, CERK, CMYA5, GPHRB, MAP4K5, EXOSC9, TNK1, TBC1D5, GSAP, MSH2, TCF21, PPOX, AQR, RAPGEF4, CRISP3, GPT, PLPP2, KIT, TSC2, RASL10B, WBP11, RBMX, PPP2R1A, GGTLC1, RP1L1, ZNF580, SCN5A, RAB7A, UGT8, METTL8, RPS9, GH1, MUL1, CYP4F8, EIF1, ATP6V0D2, TLK2, CD27, STARD9, ENSA, TFPI2, TMEM150A, SLC27A2, PIGM, VWC2L, ISL1, PARK7, RAX, PFN2, EMP2, LHX2, GNGT2, KNL1, VTCN1, SLC2A2, ZSCAN22, MRPL11, TRMO, HLA-DQB1, HSPH1, HAS3, PLD4, PPP1R9A, LRP8, ADRB1, PRMT8, RHBDD2, GLI3, IFI16, WNT1, CD2AP, HTR3D, DMGDH, KCNA1, NOS2, ATP6V1E2, HMGA2, ARL13A, SPTBN4, SLC17A6, TP73, BEST1, NDUFAF4, MIB1, E2F4, FADD, RHO, GNRHR, CD209, AURKB, CNIH2, UBE4A, RGS8, RPL26, PRKCQ, CLCN5, UAP1, WNT5A, PRKCA, ELAVL1, FGFR4, EP300, VTI1A, PSMA5, MYO1D, HES1, PDCL3, ESR1, BCAP31, ARID5B, RAF1, SDHA, IQSEC2, TAOK3, NKX6-1, RHOQ, TNFRSF1A, CORO1C, MRPL30, GBX2, ENO1, CRH, AP1M1, ATP7A, TPT1, RHOXF1, PRKAA2, ICAM1, SEMA4G, IFT27, H3C14, UNC5B, ATP11C, ERCC3, VEGFB, RPL17, UPF1, RPS6KA3, OR5B17, FGF17, ADRA2B, AK1, NECTIN1, NEURL1, OR1L1, LEP, PHKB, PTPN23, LILRB2, MYOCD, SOX10, TMEM203, SLC27A4, CA4, TRIM13, CENPQ, RTEL1, ABCC8, RNF41, BSPH1, RNF139, GUCA2B, NSF, NEURL2, TGFBI, CYP2D6, COL1A1, PLCG1, PRLH, VCAM1, TPPP3, PRKAA1, PIAS1, PHF13, TNFRSF12A, PCCA, NOS1, SYT14, PPFIA4, PTTG1, LGR4, RPL32, KCNK2, ALOX15, GABPA, SPTBN5, MAP4K3, CHST14, IL12RB2, LMO1, OTOA, RNMT, CREB1, WWOX, FZD2, TNNI3, CDHR2, GAR1, AACS, SDHAF2, PLB1, TBC1D3B, FXYD3, MAK, PRC1, ANAPC11, ADORA2A, PEX3, HMGB1, PIP5K1C, STON1, UQCRC2, ATP2A3, U2AF2, MFSD8, TNIP3, HOXD3, TP53BP2, KLRK1, YIF1A, TAF1, OR51D1, CDC20, SLC29A3, ADAM18, FAM89B, GAS2L1, C2CD4D, TEK, CDH8, UBA7, CHEK1, PSMD4, CHRNB3, CD24, S100A9, SEMA3C, RRM1, NCK1, PGM3, CXCR5, PUM2, SYNJ2BP, IVD, FAM13B, SENP2, VASH2, SPAG16, PF4V1, TSNAXIP1, PPP2R1B, HNRNPC, TGFB1I1, RETSAT, CNR2, RAD51, KDM5B, FGF2, GLUL, SCN1B, PTPN1, HDAC7, PTHLH, ALS2, SLC37A1, PPP3CA, CTNNA1, CCL5, COX5B, ITGA2, ICAM3, LYN, CEP290, IL6, ANKRD2, PICK1, TRIM8, CHAC2, INPP5K, TGFB3, ROCK1, BAG3, PDCD11, NPC1L1, DCUN1D4, NEU1, NPBWR1, FEV, DEFB104A, WASL, CTTN, AKAP4, SACK1D, CITED1, MYO1G, DUSP3, SHH, CAV1, MYO1E, ATP5MF, PML, TNN, OR5L1, TNS3, KCNN2, RBM15, ARHGAP11B, IL2RA, DSCAML1, CNTN2, R3HDM2, HTRA2, PA2G4, RECK, RNF8, SH3GLB1, KLHL12, DYTN, LAMTOR2, SEMA5B, PUM1, PAFAH1B3, ZFP42, NTRK2, MAP1LC3A, SNX3, RPH3AL, IL38, NDUFA2, CHRNA7, OR51E2, FFAR4, SLC44A1, PPP1R9B, RYR2, ATG10, CYBA, PSMA8, MSRB1, HIPK4, CD36, FXYD4, PDGFB, YES1, PPIA, ZNF395, PCNA, BCL2L2, BRCA1, TAF4B, CDK5R1, NR3C2, TNFAIP3, CCND1, CEP57, CHRNA3, RARRES2, NUDT13, NDEL1, SCNN1D, ATP1A2, MOS, NPSR1, XPO4, CACNA1D, CDC16, SLC1A4, SPOCK3, GPR68, DGKI, CD180, HMOX1, TMEM237, GNA14, RC3H1, TBC1D32, CPLX1, DNAJB5, AKAP1, PTPRJ, PSMD10, BASP1, MMP1, RFK, CALHM1, FZD6, SRPX2, YAF2, VPS54, FANCL, PSMA4, FTHL17, DSTN, ADGRL1, RARA, PRKG2, SLC35C1, SVIP, FLCN, CATSPER2, PTPRG, PPP1R15B, CD6, RIN1, CFTR, IVNS1ABP, UBR2, CNGA2, TUBGCP5, MGAT5, GNAS, GRSF1, SYF2, PURA, NHS, LRRK2, C1QC, TAS2R60, ZBTB17, SPINK7, TLX3, BARD1, PROK1, RNF113B, CALM3, BAHCC1, PAFAH1B1, MIS18BP1, VPS28, SPPL2A, SLC1A3, GATA3, AHI1, RBM18, FHL2, ACE2, RPL35A, SLC2A1, RHEB, WDR1, NUPR1, ADRB2, FOXF2, CREBRF, RALB, ANK2, ZNRF2, PDZRN3, LCT, SPP1, KRT19, GTSE1, ADAMTS13, PINK1, NEDD4, SCIN, KIF26A, ZSWIM9, CHRM2, MYH10, H1-5, PLCE1, GRM2, BCAS3, ZNF385A, LAMA1, FGF14, MAPK8IP3, TNS2, BRPF3, WNT7B, MPIG6B, NECAB2, SHC1, PACRG, CNGA4, PFKL, GIP, RPL39, ZGLP1, SNRPE, PARD6A, PEAK1, PARD3, ENTPD2, GNPTAB, DYNLL2, KIF25, GTPBP2, SYNPO, SH3GL2, PSPH, LCLAT1, CDC123, ABCG8, MAPKAPK5, P2RY4, PDZD11, EGF, SNX9, MAX, SLC22A2, ANXA1, TGIF2, CHST5, USP16, ADNP, DAG1, GINS4, CDH2, CNGB1, RDX, MAP4K2, IFT46, ERO1A, MYOC, SLC38A8, ACVR2A, STUB1, GPR173, PSMD1, RUVBL1, H2AC11, KDM2B, TAF7, NUMB, TLR7, CEBPG, RAD50, CDH3, IL2, FCER1G, BBS1, CREBBP, B2M, CRIPTO, EPGN, CBS, F2R, FCGR3B, ALDH1A2, IRF7, IL21, SIRT4, PSMA6, HTR2A, AHRR, SHKBP1, CNN3, ZRANB1, ABL1, NNAT, UBA52, GPER1, CTDSPL, KPNA1, EDN1, CDC25B, MED1, GPX1, H2AZ1, ELF3, KITLG, YWHAG, MPST, TFR2, CFH, UNC13B, NDE1, TLR6, PLCD1, TMPRSS15, RICTOR, CERS5, RPS15, ZFPM1, IL10, WNT3, KMT2A, MT3, DLX5, ALKBH1, STAT3, METTL3, NRXN1, MIP, SIAH3, ODAD3, APOE, TBR1, CCND3, KCNH3, RPL34, FAS, PTPRO, VAMP7, DKK1, ATP6V1G2, CLASP2, RIGI, ACTR2, GRAP2, CLEC4E, BYSL, IL33, MCF2L, PLK1, ITGA3, PNP, PRPF40A, ACACA, RNF38, CCL19, BRCC3, APOC2, EIF2AK2, CST9L, SPHK2, RGS6, KCNV2, NKX2-1, KRT25, HOMER1, HTRA1, SLC9A1, LRG1, SLC7A10, GNPNAT1, RARB, OPN1MW, HGF, SLITRK6, SF3A1, IGF1, AFMID, IRS4, MYLK2, FSHB, MYO1C, AGGF1, H3C3, CHMP3, TEKT2, GAPDHS, NCOA1, GALR2, STAT5B, VTA1, CYS1, PPBP, ACTN2, SEMA4C, SAA1, GFM1, TIRAP, MLST8, KRTAP12-3, CRLF1, ALDH4A1, HPS3, TGFB1, H4C13, MOV10, SELENOK, TMEM70, USP29, KIF15, DNAJB1, PDE6A, TNFSF14, SACK1H, NOL3, SOCS4, CD4, NFKB1, RPS6KB1, KRT35, HLA-DRA, WDR41, OR11H12, SEZ6L, HSDL2, TDP1, CABP1, CD84, SPRR1B, LRRC4B, RPS3A, CALR, C1GALT1, ZDHHC8, AXIN2, SHOX2, CKAP2L, BMPR2, WDR93, ADSS1, NR2F1, DNAJB2, ENTPD5, ANO6, KIF3B, IHH, GCN1, GPR158, RIC1, IFNA8, HCK, GOLPH3L, ADAM23, PPCS, GNPAT, TRIM40, SPN, CD14, RPS6, BMAL2, STEAP4, PIGQ, FA2H, HLA-DOA, ACOD1, FIGLA, YWHAH, S1PR4, APP, FOXC1, FOXH1, PLEKHF2, KLHDC3, TMEM190, CYP11A1, AGMAT, SEC24C, TBPL1, TENT5A, FGFR2, INTS3, TGFB2, TAF5L, CBX2, CALM2, RNASE3, HMBS, UBC, SPI1, YBX3, SPRR4, P2RX3, ITIH4, GAL, FES, ANGPTL3, LMAN1, KAT2B, BARHL1, FABP3, CTSH, CBLN1, DKK3, ALX1, DNAJC3, NSMF, AGO2, PIGV, ATG5, SUCLG2, ZNF354A, SSR1, KERA, CD276, NMUR2, KLRC4-KLRK1, SERPINA10, SNX13, TLR9, SLCO2A1, CPXM2, STAR, SLC6A2, PCDH17, PZP, ARPC4, KRT83, TCF12, ANXA7, LRP11, CLIP3, ACVRL1, PDGFRA, CLTCL1, SIT1, PSMB6, EEF2K, CLU, MYOM1, SHTN1, PLXNB2, SFRP5, TFG, SART3, SYT16, KLK4, DNASE2
Column: pone.0200003.s006.txt--Unnamed_185

Paper: PMC6049916 (part 62 of 145)
